Gene lists read by software from the paper's tables and supplementary files (Rummagene). Names were converted to human gene symbols, whatever the organism studied; row order is not kept.

Genes (21): LDHB APCS C3 LDHA VIM S100A9 CXCL10 ALCAM MMP9 SERPINF1 ADA2 MSLN C9 KRT19 CDH1 WARS1 CRP LGALS1 SVEP1 HPX THBS4
Column: 41598_2022_6924_MOESM3_ESM.xlsx-Table_S4-Unnamed_10
Caption: final data analysis and those used are indicated in Table 1 and Supplementary Table **S4**  Supplementary Table 3

Genes (21): KRT19 CDH1 HPX SERPINF1 MSLN MMP9 KRT8 VIM S100A9 LGALS1 C3 APCS WARS1 C9 ALCAM SVEP1 LDHB CRP LDHA ADA2 THBS4
Column: 41598_2022_6924_MOESM3_ESM.xlsx-Table_S4-Unnamed_18
Caption: final data analysis and those used are indicated in Table 1 and Supplementary Table **S4**  Supplementary Table 3

Genes (23): LDHA C9 WARS1 THBS4 MSLN ADA2 HPX CXCL10 KRT8 C3 SVEP1 APCS ALCAM MMP9 LGALS1 VIM CRP MUC1 S100A9 LDHB CDH1 SPINT1 SERPINF1
Column: 41598_2022_6924_MOESM3_ESM.xlsx-Table_S4-Unnamed_26
Caption: final data analysis and those used are indicated in Table 1 and Supplementary Table **S4**  Supplementary Table 3

Genes (20): S100A9 ALCAM KRT8 LDHA C3 SPINT1 MSLN HPX SVEP1 SERPINF1 ADA2 C9 VIM WARS1 MUC1 CDH1 LGALS1 LDHB APCS CRP
Column: 41598_2022_6924_MOESM3_ESM.xlsx-Table_S4-Unnamed_34
Caption: final data analysis and those used are indicated in Table 1 and Supplementary Table **S4**  Supplementary Table 3

Genes (33): KRT8 ALCAM SERPINA4 KRT16 APCS LDHB ADA KRT14 THBS4 CRP C9 VIM KRT17 KRT7 GRP MUC1 MMP9 LDHA SVEP1 HPX MSLN KRT18 WARS1 KRT19 CXCL10 C3 SERPINF1 ADA2 GSN SPINT1 S100A9 LGALS1 CDH1
Column: 41598_2022_6924_MOESM2_ESM.xlsx-b_MRM_transitions-34_targets-Gene_name
Caption: fragment ions, allowing to quantify markers with very high specificity and precision16 (Supplementary Table **S3**)  Supplementary Table 3

Paper: PMC8866415
